Paper: PMC3595556
Source: Rummagene, which extracts columns of genes from supplementary tables. Genes are given as human symbols even where the study used another organism, and not in the table's order.

Column: v1.xml-Table_1-Symbol
Genes (19): CYGB, DUSP1, FOXM1, GSR, IPCEF1, MPO, NOX5, NUDT1, PRDX1, PRDX2, PRG3, PTGS2, PXDNL, SIRT2, SOD1, SOD2, TPO, TXNDC2, TXNRD1
